Gene lists read by software from the paper's tables and supplementary files (Rummagene). Names were converted to human gene symbols, whatever the organism studied; row order is not kept.

Genes (19): B3GAT3 CA2 ARHGAP31 BMP2 ADAMTSL2 BMPR1B CANT1 BMP1 ANKH ALX3 XCL1 ALX4 B4GALT7 ARSB ALPL AGA AGPS ADAMTS10 ALX1
Column: Table1.docx-0-ACVR1
Caption: Click here for additional data file

Genes (19): COL10A1 CCDC8 COL9A2 COL11A1 CDC6 CBFB COL9A1 NLRP3 COL2A1 ARSL COL11A2 COL1A2 COL9A3 CHST3 ANTXR2 COL1A1 CLCN7 CDT1 CDH3
Column: Table1.docx-0-CASR
Caption: Click here for additional data file

Genes (19): DLL3 CTSA CRTAP DYNC2H1 SLC26A2 EBP EFNB1 CWC27 EFTUD2 DMP1 DHODH DHCR24 DLX3 DLX4 DLX5 DOCK6 CUL7 DYM CTU2
Column: Table1.docx-0-COMP
Caption: Click here for additional data file

Genes (16): EVC2 FGFR2 FKBP10 EXT1 FGFR1 FAM20C EXT2 EP300 EVC FGF9 FGF23 FGFR3 ENPP1 FBN1 ESCO2 EIF4A3
Column: Table1.docx-0-EIF2AV3
Caption: Click here for additional data file

Genes (19): FLNA GLI3 GNS GUSB GJA1 GDF5 GNAS ANO5 GDF3 GDF6 GLYATL1 GNPTAB GNPTG GLB1 FUCA1 GALNS GPC6 GNPAT FLNB
Column: Table1.docx-0-FKBP65
Caption: Click here for additional data file

Genes (19): HPGD KIF7 LEMD3 IDS IHH MNX1 IFITM5 AFF3 HES7 LBR HSPG2 P3H1 KIF22 IDUA HOXA11 HOXD13 HOXA13 KAT6B IFT122
Column: Table1.docx-0-GZF1
Caption: Click here for additional data file

Genes (19): NEU1 MMP9 MESP2 NOG MGP LGI4 LMNA MAN2B1 NIPBL MMP13 NAGLU MANBA LIFR LMBR1 MATN3 MSX2 LMX1B LRP5 MMP2
Column: Table1.docx-0-LFNG
Caption: Click here for additional data file

Genes (18): POLR1D NSDHL PAPSS2 ORC1 NR2E1 OBSL1 PLEKHM1 PHEX PEX7 PDE4D PPM1D NPR2 PLOD2 OSTM1 ORC4 PCNT PPIB POLR1C
Column: Table1.docx-0-NOTCH2
Caption: Click here for additional data file

Genes (17): PTPN11 RECQL4 SALL4 GORAB SERPINH1 PTH1R TNFRSF11A PYCR1 RBM8A SERPINF1 SALL1 TNFSF11 TRAPPC2 RAB23 SF3B4 SBDS ROR2
Column: Table1.docx-0-PRKAR1A
Caption: Click here for additional data file

Genes (19): SUMF1 SMARCAL1 SHOX TCIRG1 TBX4 SMC3 TBCE SOST TBX5 SNRPB SMC1A TBXAS1 SNX3 SLC17A5 SLC34A3 TBX3 SHH SMAD4 SOX9
Column: Table1.docx-0-SH3BP2
Caption: Click here for additional data file

Genes (17): CCN6 TRAP TRAIP TRPS1 TRIP11 WNT3 TWIST1 TNFRSF11B TGFB1 TRPV4 WNT5A TP63 TXNL4A AMER1 WNT7A ZMPSTE24 WDR35
Column: Table1.docx-0-TCOF1
Caption: Click here for additional data file

Paper: PMC10020613
